Paper: PMC12676025
Gene lists read by software from the paper's tables and supplementary files (Rummagene). Names were converted to human gene symbols, whatever the organism studied; row order is not kept.

Column: fimmu-16-1675874.nxml-Table_2-Transcription_factor
Genes (5): FOXF1, E2F8, GATA3, MYB, NFATC1

Column: Table1.xlsx-Sheet1-UBE2I
Genes (460): ZMYND11, BHLHE40, BAZ1B, ZNF148, ETS1, H4C5, VIM, TCF20, MEF2A, NR5A1, EID3, ANXA2, STX1A, MUL1, NR1H2, KRT17, KCNK1, RPL23A, SALL4, ALKBH5, CREBBP, MEF2D, KLF3, CETN2, ELAVL1, TRAIP, SENP1, HNRNPUL1, SKIL, CEBPA, EIF4A3, BRCA1, HNRNPA2B1, HDAC2, GNL3, CBX3, H4C2, H4C3, HMG20A, RPS18, AGO2, RPL4, IGF1R, BLM, BCLAF1, PARK7, SUMO4, NFATC2IP, SF3B1, TRIM28, TRPM4, AR, RANGAP1, XRCC5, CDKN1A, NACC1, RPS2, HNRNPC, RPL19, TCERG1, RPL5, KLF1, PARP14, L3MBTL2, NOLC1, H4C13, PCNA, TP53, HMGN2, SENP6, NUP214, SETX, NR1H4, VHL, EEF1G, SLX4, CCT3, DHX9, HIF1A, ZNF800, RANBP2, RPL3, TFAP2B, MDC1, RPS6, MAPKAPK2, SFPQ, CDKN2A, GTPBP4, NSMCE2, RNF2, AHNAK, PSIP1, ZEB1, RPL7A, NUP98, TRIM60, ZNF451, RPS7, RNF212, NUP35, PRP4K, NDC1, NUP85, CASP8AP2, USP25, PPARGC1A, NCOA2, NUP155, DDX5, RAD21, XPC, SMARCC1, MATR3, NUP205, HSPA8, TRIM24, DRG1, DDX3X, EXOSC10, RPSA, PARP1, MAGEA2, MORC2, PIAS4, RALY, CDK1, HNRNPA3, PPARA, TAB2, AAAS, MORC3, RNF168, MRE11, BEND3, ZBTB7A, SUMO1, NUP210, TCF7L2, H4C16, NUP188, NR4A2, HMG20B, PGR, XPO1, NHP2, MCM7, CBX5, HSF1, RPS3A, ZBTB20, RPA1, RNF4, DDX21, THRAP3, H4C8, CHD8, ZBED1, NUCLEOLIN, HDAC4, H4C11, GPS2, USP36, BCL11A, ZMYM4, RPS27A, EP300, BUB1B, NUP62, SSRP1, ATXN7, IRF1, ZMIZ1, SETDB1, UHRF2, HNRNPF, RAD51, CBX2, PPARG, SNCA, RB1, SLF1, ZFPM2, NFKBIA, PBRM1, SIN3A, RNF212B, ESRRA, NR3C1, NRIP1, UBC, NFKB1, RASD2, RPL10A, RPAIN, MAFG, MAPK8, YLPM1, PCGF2, NUP107, ERCC6, RUVBL2, PTEN, STAG2, FUS, PLK1, SAE1, SART1, FOS, SATB1, GATA1, UIMC1, EEF2, HSP90AA1, ACIN1, ZFHX3, PELP1, COIL, CHD4, SAFB, TOP1, STAG1, HSPB1, EGR2, TOP2A, NCOR2, RELA, HDAC1, RNF111, YY1, KLF8, IFIH1, PKM, PES1, TDG, NOP2, NPM1, PHGDH, ZNF350, NUP153, FLNA, PTPRN, SENP5, PRKDC, CEBPB, BMI1, MDM2, TRIML2, RBM25, DDX17, NSMCE3, SLF2, ADAR, H2AZ1, NUP93, ZEB2, H4C6, ZMIZ2, NOP56, ENO1, INCENP, NSMCE1, AURKA, POU5F1, GTF2IRD1, DNTTIP2, SOX9, CTBP1, POLD3, CRABP2, MBD1, PIAS2, KHDRBS1, TBL1X, PNN, H4C1, SNIP1, GNL3L, SUMO3, SUMO2, GRIK2, RBM14, TOLLIP, SERBP1, RPL26, PHC1, ZBTB21, CSNK2B, SATB2, SENP2, LMNB1, HSF2, VCP, HERC2, SMC6, PML, PIAS3, TOP2B, IRF7, MAGEA2B, EFTUD2, MTA1, IKBKG, H4C9, HDGF, SRSF1, HDAC7, DNMT3A, FBL, NKRF, CHD3, HDAC9, ZNF106, NUP42, SENP3, SMC3, PRDM1, USPL1, HNRNPK, XRCC1, ANXA1, BMAL1, RUVBL1, ARNT, CBX4, HIPK2, ZBTB35, SF3B2, TPR, SAP130, SP1, RXRA, RPL14, ZNF24, EYA1, RAD54L2, THRA, SUZ12, RSF1, FOXM1, NUP160, NR2C1, HDAC3, UBA2, POLR3D, MYCBP2, MACROH2A1, BRD4, AXIN1, ZNF462, ING2, KIAA1586, KCNIP3, HIC1, MRTFA, RIGI, IRF2, DAXX, CAV3, NIFK, TRAF6, JUNB, SEH1L, ATXN1, MYH9, DNMT1, BIRC5, MKI67, RPS4X, H4C12, HSF2BP, SP3, NR5A2, CLOCK, NUP133, UBE2K, BMS1, METTL3, ZBTB1, H3C1, RORA, CTCF, ZNF644, XRCC6, RING1, CDCA8, STAT1, PHC3, RPL18A, AKT1, CAPN3, TARDBP, NOP58, RSL1D1, H4C14, DNMT3B, HNRNPL, CTNNB1, PRKRA, SAFB2, NUP50, CCAR2, PHC2, TRIM27, ESR1, SENP7, RBBP8, HNRNPR, RPL18, SP100, CDC37, RAN, PSMC3, FOXL2, TOPORS, PIAS1, RBMX, RBBP4, IFI16, NUP43, MEF2C, EGR1, CCT8, BCL11B, SMC5, RWDD3, H2AX, RPL15, TP53BP1, NUMA1, NSMCE4A, IRAK1, SOD1, RAE1, NCOA1, HINT1, RPS17, MAPK1, SYMPK, NR1I2, NONO, SUPT16H, DESI1, HNRNPU, USP7, ZMYM2, TCOF1, MYB, LMNA, XRCC4, HNRNPD, RAD18, ZNF280C, WRN, RARA, EXOSC9, IKZF1, SUPT7L, RPS8, MITF

Column: Table9.xlsx-TableS9-Unnamed_0
Genes (714): MRPL18, TTK, PTMS, BCAM, FAM111B, POLR2F, SERF2, PDLIM1, LBR, MPST, UBC, TOR3A, GINS4, CDCA5, CHCHD2, CAPG, TMEM258, H1-3, UPF3A, HES1, CALM1, VMA21, UPF3B, PGK1, LMNB2, RPP25, PKMYT1, CDC45, RBM42, MRPL51, ZNF703, STX10, CHCHD7, HMMR, EEF1AKMT2, ARF6, KIF14, CMC2, GLO1, CD46, SMC3, DYNLL1, ADI1, ASRGL1, GAS6, MRPL37, TTF2, CPEB4, VBP1, CHAF1A, GALNT6, TUBA1A, TPM3, GPR160, PYCR1, UBAC2, ARF1, SEM1, SERPINH1, ERH, TFAP2B, GNB2, CERS6, PLEKHF2, SGO2, GALNT7, MRPL34, ATP5F1C, PRDX2, CENPL, RACGAP1, RUNX3, ECI1, LRRC42, SEPTIN7, NAA10, EBP, PGAM1, RPA1, DDX3X, KNL1, TRIR, CSNK2B, SRRM1, ABRACL, RCCD1, TECR, LSM6, FANCL, NDC80, PLGRKT, ANLN, IGFBP2, COX8A, CENPE, H3-3A, KIF23, GPRC5A, PRDX4, TMEM14A, NUDT5, AP2S1, H2AX, CDCA4, C12orf57, LAGE3, SRSF9, ECT2, CLTA, NEDD8, CEBPG, COMMD4, NCAPH2, ATP5PB, PGP, DYNC2I2, KIF4A, POLR3K, USP1, NDUFB11, ASAH1, UBE2A, GSTO1, COPE, ACP1, HMGXB4, ELOVL5, CALM2, FEN1, ARHGAP11A, THSD4, PLP2, GOLIM4, DSC3, CCNE2, IRX3, NAMPT, IMMP1L, IER2, TMSB15A, PEF1, HINT2, HLA-DRB1, UBE2L3, PTGES3, LIG1, PRR11, SKA1, MRPL11, RHNO1, TMBIM6, SSRP1, PIF1, POC1A, NCAPD2, ITGB3BP, PITX1, TRA2B, ATP5MC1, NDUFA6, RFC3, BGN, DNPH1, CLDN3, BOLA3, CHEK2, SDR16C5, HAUS1, RFC2, CYC1, SRP9, KIF20A, CDCA2, TAF12, NR2C2AP, ARGLU1, CIRBP, CRIP2, RND1, ETFB, TAP1, CXCR4, APLP2, CRABP2, MIS18A, CMSS1, CDKN2D, BCL7C, NUP37, GTF2A2, TACC3, DTL, VDAC3, BRI3, SNRPB, FLNB, MRPS15, PREX1, GNAS, RBX1, MRPL36, PSMA2, HSPA1B, TCF19, RALA, NME1, TMEM150C, DDX39A, DHCR7, PSRC1, PSMD14, HTATSF1, COX5A, POLD3, C1orf35, HMGN1, DBI, CCNG2, TMEM54, MCUB, PXMP2, FOXP1, IMPA2, CCDC167, PGRMC1, MKNK2, MCM4, MFAP5, C19orf53, MRPL47, PARP1, ATP5F1B, FDPS, SNRPC, VDAC1, SMARCB1, ANAPC11, TSPAN5, MELK, TBCB, WBP11, ATP5MG, EIF3K, RNASEH2B, NXT1, SNRPF, FBLN1, CYB5B, LMO7, COX6B1, CXXC5, DNASE2, CISD2, MCCC2, SMCO4, SYNGR1, ACOT7, IFITM1, H2BC11, ORC6, HSPH1, NUDT8, CENPX, CFD, BCL2L12, MXD1, ANAPC16, KCNE4, SPCS2, BRD7, BANF1, BRI3BP, NEK2, KCNK6, CEP152, HMCES, DSCC1, MTDH, DAP, MRPL12, PSMG3, SPINK8, ATG3, NME3, MND1, DSTN, NCAPD3, NDUFB5, NECTIN2, CD99, SELENOS, ARPC5, NDUFB9, RBM17, SAE1, RAD1, NDUFB6, BABAM1, AARD, ORMDL3, PHF19, SDF2L1, PSMB8, IDI1, B4GALT1, RNASEH2C, MZT2A, HMGN3, RCN2, UFD1, POLE4, PIGX, SHCBP1, GPSM2, CCNA2, DNAJC9, MAP3K1, COX7B, APOLD1, CTHRC1, TPST1, CRACR2B, ZWILCH, CDC123, PLK2, RPN1, KHDRBS1, KRT10, EIF4A3, DESI2, SMARCA4, MTCH2, MYO10, CBR3, TSEN34, TPRKB, PNMT, ACYP1, BCL11A, RBM8A, HNRNPA2B1, CLPTM1L, SRSF10, PSMG1, RGS10, SKA3, HINT1, SNRNP25, ECHS1, TOMM5, SCCPDH, GMPS, KIF22, TMEM97, CLIC6, HELLS, SUSD3, DNMT1, TROAP, KDELR2, DPM1, PPM1G, MLF2, CDT1, DBF4, TSPAN15, PSMC3, PHF5A, PSMA5, NDUFV1, CYBA, NDUFS6, PCBP1, BAMBI, RAD51C, POLR2J, SSR3, IRS1, PRDX1, CALM3, SAP30, HADH, RAD51AP1, RBBP4, CALML5, PRDX6, PPP1CC, EMD, CSRP2, RFC4, NMU, LIMA1, MRPS16, PARD6B, PAFAH1B3, DPY30, CDC25B, TRIB1, SPC24, MAL2, MYO6, COXFA4L3, PSMG2, C9orf40, HPF1, ZDHHC12, LAPTM4B, CNIH4, MCUR1, COPS9, EIF2S2, ADRM1, CCDC34, CSNK1A1, NDE1, CALR, TPBG, HNRNPAB, APH1A, MMP24OS, ATP5PO, SFPQ, BCAP31, HAUS8, ALYREF, FIBP, PSME2, VKORC1, LMNB1, BLOC1S1, MRPS11, TXNL4A, COPRS, CBX1, RHOBTB3, PHB2, HMSD, HNRNPF, PRPF38A, PAICS, SUMO2, GINS2, UBB, GCHFR, PIMREG, CSE1L, ATP5PD, SLC2A4RG, NBL1, SNRPD3, SAC3D1, C12orf75, CHEK1, RSRC1, ATP5PF, POLD2, MTHFD2, MTCH1, STOML2, TMEM176A, CENPH, POLR2G, HIGD1A, MNS1, CCNF, MSI2, VAV3, EMP2, ELOC, SLBP, PDCD7, ELF3, KIF20B, STK24, SET, PSMB3, OIP5, MRPL42, NTN4, SEMA3C, STOM, GNG5, SUPT16H, SEC11A, ITGAE, NAA38, LRR1, FBXO5, NENF, ARPC1A, TIMCC, PSAP, HPRT1, IQGAP3, ESCO2, STARD10, MRPL14, DCTN3, REEP4, TMBIM4, FUS, GLRX5, SEC61G, SDHC, IER3IP1, BNIP3, FN3KRP, LIMCH1, CHPT1, KCNMA1, VRK1, PPP1CA, MAPK13, SQLE, TMEM45B, NEURL1B, RALY, SERPINA3, CENPN, LMO4, FANCD2, THOC7, DYNLT2B, MCM5, DHTKD1, MDH1, UBE2I, NUDT21, ERBB3, CACYBP, MRPL13, MDK, RUSC1, CAMK2N1, PMF1, MAGOH, UBA2, NCAPG, PSMA4, TXNDC12, BARD1, DMAC1, CIB1, GSTM3, KIF2C, FOXM1, UHRF1, ATP5MF, PRKDC, TOB1, DCPH1, MICOS10, SMC1A, RTRAF, MRPL55, PSMB9, ARMC1, BUB3, PFN2, HJURP, GPAA1, WDR45B, POLR2H, LY6E, TM7SF3, DHFR, CTSD, GMNN, MIS18BP1, EMC9, TP53INP1, EXOSC3, LRRCC1, ENY2, HAT1, HDGF, HES6, CDK4, SNX5, BTF3L4, NCAPG2, MLF1, AP2M1, NDUFS8, CDK2AP2, RRM1, KIFC1, RAB8A, PSMD8, RAB5IF, SHISA2, POLE3, TPGS2, B2M, HNRNPR, RASD1, POLR2K, SGK3, SKA2, LSM3, ILF3, HP1BP3, RMI2, CBX5, FANCA, ATP5MC3, CD63, C21orf58, ANP32A, UBALD2, RAC1, CLSPN, DDX46, PPIF, HDAC1, ATP5IF1, LSR, MXD3, CDC6, BHLHE40, CKAP2L, MAD2L2, DDT, RTKN2, FANCI, SUMO3, CEP57, MED30, CKB, UBE2D2, INPP4B, DLGAP5, DEPDC1, CIAO2A, AKR7A2, RNPS1, SACK1D, HSD17B10, TFRC, FAM50A, KIF11, AGR3, CALU, LRRFIP1, PPIH, TRIP13, FAM111A, SRSF4, H3-3B, TFAM, ARHGEF39, UQCC2, BAZ1B, SOD1, SGO1, SHROOM3, HLA-DRA, CD74, IRAK1, WDR76, CNBP, TTC3, CDC25C, ACTL6A, AFF3, SELENOP, MYLK, RBBP7, WWP1, NELFE, CFL1, KNSTRN, TSPAN13, PRADC1, SRD5A1, DIAPH3, SNRPE, PRPS2, VPS29, POP7, CENPK, MRPS6, CBX3, COX17, TTC39A, PSMD2, MDH2, MCM3, PLK1, CFAP20, SUB1, PRPSAP1, MEA1, COA1, ING2, MACROH2A1, MCM10, HOMER3, PDIA6, P4HB, SNRNP40, MAGOHB, PSMA7, GOT1, TUBG1, NDUFB7, UBL4A, RPN2, RPA2, E2F1, LSM2, DGCR6L, HNRNPD, HMG20B

Column: Table9.xlsx-TableS9-gene
Genes (827): SDHC, ATP5F1C, PCBP1, MAD2L2, MAD2L1, PSMA5, H2AZ2, GTF2A2, BABAM1, CRYAB, SAC3D1, MIS18BP1, GINS4, RBM17, FEN1, EEF1AKMT2, LRRCC1, CIAO2A, PPM1G, BANF1, TMEM123, HP1BP3, NDUFB9, RALA, PKMYT1, SLPI, FDCSP, POLR2K, CDC25B, STOML2, TMEM176A, NENF, GOLIM4, PLIN2, DMKN, TFRC, CCDC34, CDC6, AP2M1, UBE2L3, ETFB, MEA1, DBI, HMG20B, CCNA2, ATP5PD, KIF23, CHCHD7, MIF, LMNB1, CSTA, SOX9, CCT5, HNRNPD, RAD1, PRKDC, BAZ1B, PMAIP1, DDIT4, NDUFS6, MLF1, CENPE, NXT1, CEP57, PITX1, SEPTIN7, DDX39A, DSCC1, TOP2A, CYCS, MAGOHB, SFPQ, CCNE2, CISD2, COA1, LBR, ECHS1, TXNDC12, SAE1, IMMP1L, HMSD, LSM2, PGP, IDI1, UBE2T, NDUFA6, SH3KBP1, TMEM106C, CCNB1, UQCC2, CENPX, RPN2, TPX2, SGO2, ARHGEF39, MXD3, NDUFB1, PSMB9, MRPL11, CSNK2B, SMARCA4, TMSB15A, MYLK, CBX5, UBAC2, TMEM54, CDK1, MCUR1, TMPO, EIF1AX, CALM2, BRD7, CYBA, COX17, CHEK2, DYNLL1, CFL1, TOMM5, FAM111B, UPF3B, RRM2, NUDT8, IER2, YBX1, NELFE, KNL1, TUBA1C, CENPA, ATP5MC1, CENPF, C12orf75, UBL4A, ANP32A, EIF2S2, NDC80, PKM, MAGOH, MCM3, AK2, RAB5IF, ARHGAP11A, NCAPH2, PIGX, CENPU, TMEM258, CBR3, SMCO4, SKA3, PDXK, ENY2, TAP1, ARF6, REEP4, RTRAF, GAPDH, LAGE3, MFGE8, NDUFV1, NME1, RALY, BUB3, HSD17B10, NUCLEOLIN, RUSC1, HMGN3, RCN2, RPA2, EMC9, IER3IP1, EXOSC3, BRIX1, SNRNP25, CKS1B, P4HB, NDUFB11, ARF1, MRPS15, YBX3, SLBP, NUDT21, SOD1, SACK1D, TPST1, ASPM, KLF5, IGFBP7, PRDX2, RBM42, SEM1, LSM4, CHCHD2, TOR3A, HNRNPAB, CNBP, HLA-A, NMU, SRSF4, DNMT1, DSG3, CYC1, CYB5B, MRPL4, YWHAH, H1-3, SELENOS, MCM4, SHCBP1, HNRNPR, HPF1, H2BC11, CXCL17, MNS1, ATP5PF, PPIA, PRDX6, GPAA1, RUNX3, MZT2B, PSMA4, BCL7C, CFAP20, TEX30, COX7B, TROAP, C1S, RMI2, HNRNPA3, PYCR1, GINS2, HINT2, APOE, RFC3, SIVA1, LSM5, RAB8A, ECT2, CD99, ORC6, MRPL55, FANCI, GNB2, CLPTM1L, ANP32B, RANBP1, POLR3K, VDAC1, SEC11A, POLR2J, KIF2C, KIFC1, PTMS, PSME2, CALML5, APOLD1, SFN, LMNB2, CLSPN, CMC2, DAP, MRPL34, VPS29, MCM7, GSTP1, PFDN2, XRCC6, PHF19, POLR2F, GLRX5, ATAD2, MED30, GABRP, LY6E, SYNGR1, PTMA, ID3, SDF2L1, MYBL2, LAD1, POP7, ZDHHC12, RPA1, CTSC, ESCO2, CBX3, CDCA3, FAM50A, MYO10, PRADC1, IFI27, ACTL6A, TRA2B, GMPS, DUT, SNRPC, ATP5PB, PARP1, PHB2, GPSM2, ILF2, VBP1, MRPL47, FSCN1, SRSF7, FIBP, SLC25A5, RGS10, MTDH, KRT6A, TRIR, ASF1B, RBM8A, MZT1, FANCL, TNFAIP6, BLOC1S1, TPRKB, CMSS1, TMEM45A, CDCA5, DNAJC9, KDELR2, LITAF, CKAP2, KIF20A, CD74, SUB1, TAGLN2, PCLAF, PA2G4, BGN, HES1, TECR, SDR16C5, GGCT, UFD1, HINT1, ANXA2, PERP, LRR1, ATP1B3, PGK1, DDT, VDAC3, ITGB3BP, HAUS8, CDT1, H1-10, COX8A, ASRGL1, CEP55, TM7SF3, PDCD5, CLTA, CALM1, NCAPD2, NPW, CALM3, TCF19, NUCKS1, TUBG1, DTL, VKORC1, CENPH, NEDD8, COPE, UBE2A, ARL6IP1, DIAPH3, BCL11A, GMNN, MRPL37, PPP1CC, PTGES3, CBR1, DESI2, UBE2C, TFAM, PRPS2, DKC1, RHEB, THOC7, MTHFD2, PSMC3, UBALD2, HLA-DRB1, POLE3, PSAT1, TUBB, SNRPD1, CHAF1A, CHEK1, PXMP2, RAN, ANLN, ATP5MF, PSMA7, CSTB, HDAC1, EIF4A3, PGAM1, TBCB, MRPL36, GNAS, ANP32E, KNSTRN, IFITM1, CDC20, DEK, TFDP1, NAA10, BRI3, NAP1L1, PRPF38A, PPP1CA, BARD1, CKAP2L, FGFBP2, MAPK13, TMEM14A, PLS3, DMAC1, PTTG1, GLO1, ACP1, LSM6, GJB2, CDK4, INSIG1, BCAP31, NDUFB7, IMPA2, LDHB, SAP30, DYNLT2B, PRC1, NUF2, LGALS1, NCAPG2, AKR7A2, SRSF2, LAMP1, UQCRH, CENPN, PPIF, SRSF10, RNPS1, DNPH1, HMGN2, EZH2, CDC45, TUBB4B, ADRM1, SQLE, MELK, SMC2, SLC2A4RG, TTF2, KRT17, MTCH2, ANAPC16, MRPS11, SUMO3, SSR3, ARMC1, PSIP1, SNX5, ZWINT, LY6D, BOLA3, DSC3, HACD3, YWHAQ, LSM3, TPI1, DHCR7, ING2, RNASEH2B, RRM1, PIMREG, SUMO2, TTYH1, MCM10, SUPT16H, MFAP5, PSMD8, HADH, GIPC1, TSEN34, HNRNPH3, PSRC1, VMA21, DGCR6L, ATP5MG, AARD, COX6B1, PEF1, CNIH4, UPF3A, ACOT7, WBP11, TMEM97, CBX1, GAS6, TRIP13, NDE1, POLR2G, CEBPB, CDK2AP2, MTCH1, CCDC167, PSMD2, NUDT5, NASP, HMGB3, ATP5IF1, HNRNPA2B1, MZT2A, PSMD14, GADD45A, SRSF3, RTKN2, CKLF, MKI67, MRPL12, PSMG2, B4GALT1, TACC3, MRPS16, ALYREF, TK1, NDUFS8, SGO1, RBBP4, ACAT2, CKB, PGRMC1, PSMD7, SMC1A, FXYD5, RFC2, RPA3, H3-3B, MICOS10, KRT14, MRPL13, MCUB, CEBPG, LMO7, HAUS1, CCNF, CRABP2, HOMER3, MPST, POLD3, WDR45B, H4C3, ATG3, CENPM, MND1, PSMB2, DTYMK, CDKN2D, DNAJB11, EIF3K, RPP25, COPRS, CDKN2A, UBB, CALR, LY6K, DDX46, MCM5, EIF4EBP1, MLF2, CENPK, POC1A, DHTKD1, CDCA4, MIS18A, C19orf53, WDR76, HMGB1, SPC25, ARPC5, PFN2, MAL2, NCAPG, B2M, LRRC42, ZWILCH, FOXM1, ATP5F1B, ATP5MC3, PAFAH1B3, CEP152, RPN1, HMCES, JPT1, LAPTM4B, FUS, HLA-B, PRDX1, MRPS6, NUP37, CALU, EBP, CDKN3, VRK1, NEK2, LIG1, KIF20B, NDUFB5, DLGAP5, ITGAE, HELLS, SCCPDH, UBE2D2, USP1, TAF12, POLD2, COMMD4, FANCD2, SRRM1, RAD51C, SERF2, HMGXB4, MRPL51, COXFA4L2, PSMB8, RBP7, FN3KRP, UBA2, UBE2S, S100A4, EMP2, HJURP, PCNA, BIRC5, MRPL14, TRIM29, BTF3L4, RAD51AP1, RFC4, MDH1, UBE2I, AURKB, RAC1, GGH, ARPC1A, MDH2, HDGF, PBK, TPGS2, CDC123, MACROH2A1, SPC24, C1orf35, GSTO1, PLP2, CCT6A, FANCA, SNRPA1, DNASE2, EMD, OIP5, RHNO1, HPRT1, APH1A, PLSCR1, AP2S1, DYNC2I2, H1-2, RHOV, RAD21, ADI1, HES6, SNRPD3, RACGAP1, PLGRKT, RBX1, PHGDH, SEC61G, MAFB, TYMS, ILF3, ATP5PO, CSRP2, MRPL18, CDCA2, CXCR4, COX5A, CDCA8, SRD5A1, SKA1, HMGN1, PSMG1, C9orf40, SMC3, FBLN1, ECI1, RSRC1, RPL39L, UQCR10, STK24, NEURL1B, CCNB2, SRSF9, CSE1L, SET, FABP5, KIF14, GCHFR, IQGAP3, DCTN3, DPM1, CISD3, HAT1, TPM2, CDC25C, TXNL4A, CAPG, KRT10, CCT8, H3-3A, HLA-DRA, SNRPF, C12orf57, IRAK1, PMF1, PSMA2, CACYBP, IFT25, VDAC2, KHDRBS1, PHF5A, TPM3, RAD23A, PDCD7, FBXO5, STMN1, POLR2H, STX10, GOT1, TUBA1B, AURKA, SERBP1, KRT6B, SKA2, PLK1, PKP1, UHRF1, SMC4, PSMG3, FAM111A, SPCS2, SERPINH1, RPS20, PPIH, KRT5, ELOC, HMMR, FDPS, SNRPG, NR2C2AP, ID1, PAICS, ANAPC11, ERH, NUDT1, SSRP1, CENPL, ARGLU1, KIF4A, LSR, H2AZ1, RCCD1, RBBP7, HNRNPF, NDUFB6, ACYP1, BTG3, IDH2, CKS2, HTATSF1, PRPSAP1, BCL2L12, HMGB2, CHPT1, BRI3BP, PRDX4, NBL1, GTSE1, C21orf58, E2F1, H2AX, SERPINB5, KIF11, CDKN2C, CARHSP1, SMARCB1, NCAPD3, SNRPB, CENPW, PSMB3, KIF22, TTK, GNG5, NUSAP1, ICAM1, SNRNP40, PDIA6, PIF1, TUBA4A, DEPDC1, KPNA2, PRR11, DPY30, SNRPE, DBF4, DHFR, SRP9, RNASEH2C, POLE4, TIMCC, CTHRC1, LMO4, NAA38
